Paper: PMC12657707
Gene lists read by software from the paper's tables and supplementary files (Rummagene). Names were converted to human gene symbols, whatever the organism studied; row order is not kept.

Column: 12672_2025_3929_MOESM1_ESM.pdf-0-exposure
Genes (18): ACAD9, ANO2, BTNL9, GSTM1, IRX3, LGALS9C, MS4A7, NDUFAF1, NUMB, PTPRE, RGS6, SERPINE1, SLC9A8, TALDO1, TRAF1, YIPF5, ZDHHC1, ZNF266

Column: 12672_2025_3929_MOESM2_ESM.pdf-0-exposure_egger_intercept
Genes (57): APOLD1, B3GALNT2, B4GALT3, BANF1, BBS4, BTNL8, CATSPER1, CCHCR1, CD300E, CDH2, CDKN2D, CNOT9, DIXDC1, EPB41L2, EPHB4, FAM167A, FURIN, GLG1, GRAP2, GSTM1, HIP1, IDH2, IVNS1ABP, KBTBD11, KLF11, LBH, LGR6, LRPAP1, MAP1LC3A, MS4A4A, MS4A7, MTPN, NOSIP, NUMB, OSBPL1A, POR, PPIE, PRKD3, PTER, PTPRE, RERE, SENP6, STAB1, SYTL2, TACC3, TAGLN, TKT, TMC6, TPPP3, TRIB1, TTC32, UBE2J1, VMO1, YIPF5, ZNF124, ZNF266, ZNF880

Column: 12672_2025_3929_MOESM2_ESM.pdf-1-WFDC3
Genes (54): ABTB1, ACAD9, ALAD, BIN3, BRD2, BTBD10, CAPG, CCM2, CDHR1, CFDP1, CHP1, CYRIA, DNMBP, DTD1, ELOVL7, FAM53A, FCGRT, GALNT14, GCH1, GSDMB, HM13, HMGCR, IFI27, NARS2, NCOA6, NDUFAF1, PARK7, PDLIM7, PLVAP, PSME1, PTOV1, RDH13, RGS6, RHD, RNF182, RRP7A, SANBR, SERPINE1, SLAIN2, SLC25A39, SLC38A9, STX2, TALDO1, TMEM140, TRAK1, TRAPPC4, TSPAN3, UBASH3A, UBL7, UGGT2, VWCE, WDR55, ZDHHC1, ZNF84

Column: 12672_2025_3929_MOESM2_ESM.pdf-2-ST8SIA1
Genes (58): ACTN1, AK9, ARHGEF11, ATOSB, B4GALT7, BTN2A1, C1RL, CASS4, CCNA1, COPS6, DIP2B, DNASE1L3, DRC9, EFCAB8, EIF2A, GALNT6, GSTO1, IFI16, INAFM1, IRX3, ISOC1, LAMA5, MARK2, MEF2C, METTL27, MIMS2, NAPG, NCF1, NDST1, NFIB, NIPSNAP3A, OCM, OR52K2, ORMDL3, PARVG, PATL2, PCGF3, PDXK, PHTF1, PRKAB2, PSEN1, PYHIN1, RAB27B, S100A11, SAMSN1, SLBP, SLC7A5, SLC9A8, SOCS2, SREBF1, STX4, SYS1, TIGD3, TRAF1, TTC39C, TYMP, WDR86, ZNF197

Column: 12672_2025_3929_MOESM2_ESM.pdf-3-RUNDC3A
Genes (18): ANO2, BTNL9, CNRIP1, COX14, DKK3, EGF, EIF6, LGALS9C, MICAL1, NDUFA2, RAC1, RFC5, SLC49A4, TMEM63C, TSPAN32, WASHC2A, ZNF605, ZNF607

Column: 12672_2025_3929_MOESM3_ESM.pdf-5-PLVAP
Genes (21): ALAD, ATOSB, CATSPER1, CYRIA, EFCAB8, FAM53A, HMGCR, IDH2, LAMA5, MARK2, MS4A4A, NCOA6, NOSIP, OCM, PLVAP, PSME1, S100A11, SLAIN2, SLC25A39, UBL7, ZNF84

Column: 12672_2025_3929_MOESM4_ESM.pdf-0-exposure; 12672_2025_3929_MOESM5_ESM.pdf-0-exposure
Genes (12): CCNA1, DIXDC1, FAM53A, GALNT14, HMGCR, LAMA5, MARK2, NAPG, NDST1, RDH13, SYS1, TMEM140
